Paper: PMC6856173 (part 2 of 2)
Source: Rummagene, which extracts columns of genes from supplementary tables. Genes are given as human symbols even where the study used another organism, and not in the table's order.

Column: 41598_2019_53391_MOESM2_ESM.xlsx-DOWNinKO-Gene_ID
Caption: samples against all the GLUL−/− samples, pairing the culture conditions in our analysis, where 9**1**  Supplementary File 1 - WT vs KO
Genes (1113): TSPAN13 P3H4 CEP76 USP22 C19orf47 APOE IGFN1 ZNF677 KIAA0753 NLRC5 ZNF558 CDKN2B DBN1 STARD3 SDC1 CHD5 SHISAL1 PCYT2 MYO18A SNN TLE3 MLH3 MCOLN3 PPP4R1 RALGDS CNP NETO2 HS6ST1 TLE1 SP110 PI4KA SOX4 ZDHHC12 NKIRAS2 ZNF461 FCGRT CDH3 CLTA OSMR CD276 HAUS5 ALPP PLPP2 BRWD1 ESRP1 NAB1 QPCT KCTD17 TYMS SMARCC2 DCAF7 SIRPA COL12A1 EPB41L3 SNAP29 CALM2 SLC16A14 MARK4 HERC5 RABEP1 NAPG SCRN2 YBX3 KIAA0319 PRR36 MAP3K5 PMAIP1 ZNF471 AACS DZIP1 PML COX6B1 SUZ12 FIGNL1 HLA-F RASSF2 PIM2 MARCKSL1 MN1 TP53I13 NTN1 ZFAND5 XYLT2 DDX42 MYL6 CIB2 OFD1 APOL2 LSAMP MMP16 ZNF335 LSR ANKIB1 SFN ITPKC CXADR NOG PCDHAC2 GUCY1A2 GGT1 KIF23 ZNF737 E2F7 ZNF578 TPPP WNT9A SCUBE2 PTP4A1 SLC4A3 IQSEC1 INTS1 CDC50A FECH ACOT7 MAP2 H2AZ2 PLEKHG6 SCARA3 CD164 SNPH SLC22A23 SEPTIN5 MIEN1 ARHGEF17 CANT1 NEDD9 DENND4C HAP1 COL14A1 PTGER4 MEST SMAD7 THRA YBX2 USP14 BASP1 PTGR3 CD2AP MYL12B HDAC5 LIPG DPY19L3 LTBP1 ERBB2 JPH3 RFLNB PNPLA6 MDGA1 SRC RAB11FIP4 NR1H2 SCIN KRT80 ATP6AP2 F2RL1 ATP5F1A HOXB7 FASN CABIN1 RRM2 TNFRSF11A FOXA2 ATP8B1 TENT5A MMP15 TUBGCP6 TTC9 SLC12A7 EPCAM EPHA6 HOOK1 IGFBP5 PTPRM LAMP2 GPR37 STAT3 ELMO2 ST8SIA2 SETX IFT27 SAT1 PSTPIP2 MDM2 MAP1LC3A ZNF516 NF2 MED12 LMNTD2 MALT1 RHOT1 FGD4 TOB1 TMEM132E BAG6 ELFN2 EGFL7 SOCS6 GNS SETBP1 MBD1 CAV1 ULK2 TRAFD1 BEND4 DPP7 TNC MEIS3 MAN2A2 GSAP IRS4 TUFT1 CXXC1 LRRC4 SIRT7 ZFP30 IFI27L2 NLGN2 IAH1 CUL9 BMP3 ZCCHC2 BMP1 DYM FBLN1 VWA5B2 ZNF567 ZNF43 ORMDL3 H2AC11 TMC4 SUPT5H TMTC1 KDF1 ATXN7L3 ZNF227 HAPLN3 TMEM170B PIAS2 RNF122 DST WDR7 IL20RA KIAA1549L TAFA5 EPHA10 SERTAD1 ECM1 SPINT2 ZNF256 FN3K IL17RA WNT7B RNMT SEMA5B TEAD3 GPC3 ACADVL FXR2 EPHB6 FGD6 DEDD2 ZNF793 APLP1 KRT17 PCDH17 HCN2 MOV10 EFNB1 KANK2 CD109 SYNM PRSS3 GPATCH1 PAXBP1 ST14 ZNF512 ITGA1 IGSF3 SLC25A29 PHLPP1 GRB7 SIM1 TRIB2 GNG11 ULK1 ZNF667 TENM3 TGIF1 TSPYL2 SHKBP1 PDGFD SMO COL4A4 ARHGEF5 LGALS8 ACTBL2 RARS2 NENF TAP1 LAMA4 UBE2QL1 MAP3K10 NOTCH1 TMEM255A ADGRG2 ZNF407 PAPLN WLS FREM2 SCN9A CCKBR PEPD DCDC2 FAM111B L3MBTL3 SBK1 TTC13 SEMA4B CYP1B1 ZNF404 MAP2K3 TRIM58 NCKAP5L CHRD ITGA6 TSPOAP1 LTBP2 NFATC1 SERPINB9 SH3TC1 STRA6 RAB5B PPIL2 FUBP3 SMARCA2 GAPDH C2CD2 ARMH4 RNFT2 TIMM50 KDSR ZNF45 JAG1 CLSTN2 KLHL15 WFDC2 RAB4B TRAM2 PIGO GARIN5A PAF1 RUNX3 EZH1 MGAT3 PCSK1N OLIG1 ZCCHC12 NPTN PLEKHG1 MED25 MRS2 NIPA1 G6PC3 ADAMTS7 PCSK9 PSMD11 PIMREG WDR1 CDK12 TSPAN12 GAS7 PASK MEOX2 FNBP1 DPY19L1 TBKBP1 IGFBP7 SNX22 GPRC5C MBTPS1 ZNF841 FANCI TMBIM1 CITED2 ITGA3 RGS3 MPRIP APOBEC3B PLBD1 SYNE2 CELSR2 CST3 AP2A1 SPARC COL4A3 GMPR IRF6 ARHGAP33 CDC42BPG ADAMTS8 TCEAL3 TGFB1 SIM2 WSB1 NFIB WTIP FZD2 MFGE8 STX8 FOSL2 CNNM1 APP GDF11 SOX3 LAMB2 CDK16 PLEKHG4B MAPK1 ZSCAN18 CEMIP2 EPS8L2 TOP3B CAPNS1 PPL MPZL2 B3GALNT1 CTDP1 THBS4 FAAP24 ANKRD6 MCTP2 CDCP1 SLFN11 EPG5 TTC3 TOX3 TRAF5 RABAC1 MMP2 ANKLE2 RASSF7 KCNK2 RAB12 COL6A2 TBCD RETREG2 CTSV SAMD4B LONRF2 BACE2 IRF5 COCH PTN IFI6 MANEA SHMT1 BECN1 ZNF419 TWSG1 ACSL3 POLI KLHL4 GATM COL2A1 TSHZ1 NREP HSPG2 FMNL1 ACAT2 MAP3K3 CLDN1 RPRM SPIRE1 GPI ARHGAP27 FBN2 TXNL4A ABHD15 PLXNB2 ZNF283 BLTP2 FANCD2 TBX18 DNAJA1 CD9 EMC10 ASTN1 CNTN4 NARF ZNF525 RAI1 SLC30A3 ITGB4 CLDN7 ADGRG6 FAT1 RNF152 STING1 VEGFC ALDH1A3 ATP9B MARVELD3 ZNF93 ZFP82 CASP4 NEURL1B KRT8 TMEM200C TGOLN2 MYH14 TRIP12 CCDC3 ARFGEF3 AKAP10 CCNE1 NARS1 PITPNA GFRA1 MICAL1 CMBL PEG10 MGAT4B PDE8B RHPN2 ABCA2 PFN1 AR OSR1 FADS2 ACLY TTYH3 CLIP3 ZNF571 FKBP9 ENO2 FMR1 IGFBP2 NTS SLC6A8 PIEZO2 TADA3 DDR1 NUCB1 SCN1B HSBP1L1 CAPN7 SULT1A1 SLC6A6 CLU CENPV FAM20C HAUS1 DNAJC15 PPP1R9B COL5A1 NEDD4L ZNF71 VLDLR CLIP2 MTURN LASP1 LPIN2 HID1 ARPC4 RRAGD DHCR24 WDR81 GLDC NFE2L1 ERICH5 GBGT1 CLSTN3 HLA-A MEIOC RBCK1 PDZD4 FNBP1L CHRNB1 ADAMTS2 ACO2 ZNF135 C1QL1 LGALS3BP LRP3 COA3 TMEM25 OBSL1 FAM171B MTCL1 COL4A2 OGFR TRAF4 ZNF300 FKBP11 MAP6 SLC25A1 SPAG6 DPYSL2 SEMA5A SYNE1 EGLN2 RUNX2 TSTD1 CENPU LRRC45 URI1 ZNF570 KIAA0930 PCDHGC3 UBE2L6 SERINC2 EZR RBP7 NACAD FAM111A ECEL1 PRPF8 LNX1 PKP2 FLNA LRFN1 PPARD ZNF334 C6orf132 PLA2G15 ABHD2 SPECC1 ZNF600 MYH9 IQGAP1 KCNH2 NPTX2 RHOD DCAF12 LRATD1 PROM1 CBX1 GNL1 ATOSB CALCOCO1 COASY FGF12 RIPPLY3 TMEM200B LBH ZNF304 RALBP1 LAMC2 PHF3 ITM2C MIEF2 IDH1 ADAM23 GRAMD1A RAB3B MAN2B1 CYBC1 SACK1G EFR3B SORT1 CDYL2 ZNF226 FBXO17 BOK LAMA3 DAZAP2 NUP210 SIPA1L2 POR LAMA5 ZNF354C BCAM ZNF529 PRKD2 TUBB6 ACTB THOC1 KLF4 SMCHD1 RAB11A RGL2 SKIC2 JUP RTN4R MEX3B ZNF222 TIAM1 MYO5C CENPX INPP5K FAM131B SLC2A3 SLC25A4 DCLK1 GALNT13 EXOC7 ZNF90 MFSD6 MEX3C POU3F2 GALNT3 CORO6 AKT2 WSCD1 ESS2 RTTN FBXO41 PPP2R2C PXMP4 BMF PON2 CEP78 STXBP6 RESF1 GIT1 LAMC1 CEP89 TIMM21 ITSN1 SEPTIN3 ZNF28 MARCHF6 YES1 TPBG LIMD2 LMF2 SUN1 NCBP3 PIGT SPINT1 ERBB3 NFATC2 SLC35D2 LLGL1 BAMBI SMCR8 DCTD DNER CAPN10 RETREG3 TMX3 SPAG5 ABR ACTN4 SELENOO PIANP LAMA2 MYO6 SEZ6L2 SLC15A1 C20orf96 ZFP28 INPP5D ITGB8 SP100 MATN2 NT5C3B ZNF513 PKM ATP13A2 NPEPPS HLA-E GNAL STRIP2 TMSB4X ERAL1 NPTXR LMAN1 MLF2 SOCS3 EIF3K CACNB3 STARD4 CLPTM1 KIF1A SLC66A2 RFTN1 XRCC1 SGCE RYR1 UNC45A CCDC69 PLEKHM1 HDAC6 GLUL ONECUT2 PPP1R26 ELAC2 DMAC2 CEP192 TP53INP2 C19orf12 GSDMD P4HTM ARHGAP44 POMT1 SUPT6H CPVL GXYLT1 PROSER3 FDXR CUL7 WSB2 TRABD2A GNPTAB ZNF141 RNF215 SCML1 PALM SIX3 ACAA2 CHD3 PPP2R2B PIGN SMAD2 ZNF850 JADE2 CPD ITGA7 TPRN MSL1 CSRP1 BCL2L11 MBD2 CXCL16 MICB NUMBL IRF4 POP4 MAP2K4 ADAM12 DOP1B ZFP14 RAB5C NSUN7 TLCD3A TMEM97 ESYT1 PIK3C3 RAB40B EFTUD2 CCBE1 ANKFY1 PLXNA3 B3GALT5 TJP2 RNF11 KIF3B PODXL SALL3 BTD USF2 CARD11 AP1B1 CDH7 PSMD1 LAMB3 RELCH GRN NDEL1 CAP2 GPR137B ZNF219 ARHGEF40 UNC119 RAB34 NPNT RNF167 B4GALT5 CGREF1 CAMK2B CRLF1 ZNF486 REV3L L3MBTL4 ELK3 PFDN6 SH3GL2 FZD1 NTN4 CYP4X1 PTGFRN TLN1 PEX6 ME2 SLCO3A1 VPS4B NALCN NXN HES6 GRIA3 ADAMTS1 ARK2N STAT2 ZZEF1 SYT9 BICD2 RAB27B RINL TICRR PARP14 CTIF TNRC18 ZNF880 ZNF711 SAMD5 PPP1R14C ACOXL CYBRD1 GOLGA8A MAPK7 GPRASP1 NSDHL SMTNL2 LSS TBCB SPTB MYO5B HEXIM1 TNFRSF10A NTNG2 RGL3 ERAP2 PLEK2 ZNF230 TLX1 YPEL1 LRFN3 EDIL3 CORO2B KRT19 SAMD9 FRRS1L ZNF528 ANOS1 OAS3 NPDC1 ZNF234 ZP3 SPOPL IFIH1 BTG2 EFCAB14 PLD3 LHFPL4 CXCR4 TIMP2 AIF1L HTRA1 CHODL ZIK1 AIFM2 FLII CTDNEP1 KRT18 SOX9 ZNF671 TOP2A MYO1C DCHS2 COPS3 FLOT2 FGF13 GUCD1 ZNF875 SLFN12 KSR1 GSN PGR ZFP36 SIPA1L3 SMC1A SBF1 SCAMP2 PIN4 ECHDC3 AGRN SNRPD3 PAFAH1B3 ARHGEF1 NR4A2 MYH10 MYLIP DCHS1 POMGNT1 IMPA2 ZNF385A NPC2 HLA-C BRI3BP GPRC5A ERMP1 SEMA3C FLRT2 AP2B1 DAG1 PBXIP1 COQ8B LRRC7 GABRB3 NPTX1 PAK4 ALDH5A1 CYB5R3 MICA CRTAC1 HIP1 LLGL2 PLEKHG2 CNN1 CTSZ CYTH2 MYCN TBC1D17 BICDL1 VSTM2B GPS1 TBC1D5 MYO10 GPC1 SORL1 NRCAM VCP HLA-B CNKSR2 CDKN1A STAT1 TFPI2 ADAMTS5 IRS1 NYNRIN ITGAV INPP4B FXYD5 COL21A1 SLC27A3 IGF2 ACSS2 MAN1A1 PSME1 MAPK4 ASAP2 ENPP4 TPR ZNF236 MOB1A RNF38 MX1 GAS2L1 SLC48A1 HIP1R AASS TDRP NEFH CADM4 NRBP1 EPHA7 PHKA2 THBS1 PTPN6 GCA HNMT USP5 GOLM1 EFNB3 ADAR TNFAIP1 RCN2 SIRT2 SMAD4 SDR42E1 FN1 SDF2 SLFN13 TMEM147 IRF7 ANXA1 PHF12 FAT4 POLR2I VPS13A PSMD8 RNF208 ZNF576 MYO5A LDLRAD4 PATJ ECHDC2 EBP DROSHA MICAL3 MXRA8 ADGRB1 SLC16A7 SLC22A17 OS9 CHMP1B TRIM25 ROGDI SERTAD3 MYL12A MAL2 ZNF568 PMP22 CHMP2A RBM24 TAOK1 KCNS3 VGLL4 NHSL3 TDRKH PARP12 ROR2

Column: 41598_2019_53391_MOESM2_ESM.xlsx-DOWNinKO-Gene_Symbol
Caption: samples against all the GLUL−/− samples, pairing the culture conditions in our analysis, where 9**1**  Supplementary File 1 - WT vs KO
Genes (1112): POMGNT1 TGFB1 EPB41L3 ZNF525 ITGA6 LMF2 PTPN6 CDKN2B IGFBP2 OGFR EZR ZNF28 PCSK1N TPBG PCDH17 NPNT ZZEF1 FN3K GNS TMX3 COPS3 TIMM21 TSHZ1 PKM GRN NPTX1 COL6A2 HAP1 SNPH L3MBTL4 TADA3 SOD2 AR NFATC1 ZNF141 IFI6 WSB2 PIGN PARP14 IAH1 PSMD8 FGF12 ARHGAP44 MARCKSL1 CENPX EFNB1 SIPA1L2 ZNF385A TNFAIP1 ATOSB PKP2 ADAMTS7 SCN9A TIMM50 WSB1 COL2A1 COA3 GPRC5C DAZAP2 ZNF737 ZNF570 SMO CAPN7 SLC27A3 RALBP1 TMSB4X SMTNL2 ZNF529 RNF215 POMT1 SDR42E1 ADAM12 LIPG ORMDL3 GALNT13 CENPV WSCD1 TOP3B RNF167 EPS8L2 ACAA2 MYH9 ZNF516 EFCAB14 CDH3 ZNF875 TENT5A L3MBTL3 TSTD1 IL17RA MPZL2 TDRKH DHCR24 PPP1R26 ALDH5A1 GPC3 SYT9 CUL7 THBS4 NKIRAS2 ZFP82 NXN SKIC2 LAMC2 GNL1 SPECC1 UNC45A FBLN1 GLUL ZNF71 NFE2L1 TRIM25 MAP6 LPIN2 BAMBI CHMP2A TIMP2 MAL2 WDR1 ZNF283 VWA5B2 RNF38 CABIN1 SNRPD3 BMF SERTAD1 VGLL4 GGT1 TFPI2 LRRC4 ZNF671 RETREG2 CELSR2 PML DNAJC15 NT5C3B ZNF256 GALNT3 HCN2 TMBIM1 JUP PIANP SCUBE2 CD276 RAB5B RAB5C B3GALT5 RABEP1 SERTAD3 BEND4 CIB2 SOX9 STARD3 MDGA1 SHMT1 C6orf132 KCNS3 IQGAP1 PBXIP1 POR GAPDH ZFP36 SLC16A14 SLC4A3 TJP2 NETO2 WTIP MYO5B RBCK1 ZFP28 AIFM2 NFIB GOLGA8A FMNL1 CHRNB1 NARF SALL3 RRAGD PNPLA6 ZFP30 ATP5F1A ELFN2 KANK2 TLE1 MICAL3 CLSTN2 ME2 PLXNB2 F2RL1 NPTXR VCP NEFH PTP4A1 HLA-B AKT2 CLIP3 TRIB2 CEP192 P3H4 MXRA8 TGOLN2 RTTN HLA-C MAP3K10 MYL12B PITPNA C2CD2 CYTH2 PTGR3 NTNG2 MFSD6 PRKD2 SPARC CACNB3 CCKBR NPEPPS ABCA2 SEMA5B TP53INP2 CHMP1B FLRT2 TTC13 DDR1 ULK2 STAT2 CNP KRT19 CLIP2 STX8 CRTAC1 ARHGAP27 LIMD2 COL4A2 DCDC2 COL4A3 ZDHHC12 CHRD DYM ZNF226 PATJ FNBP1L C19orf47 SUPT6H TPRN SIRPA SMARCA2 IGFBP5 PSMD11 GFRA1 BMP1 DBN1 DCTD SLC25A1 ZNF528 MYL6 ZNF334 ACTBL2 CNN1 NPTN FAT1 INPP5D MDM2 DCLK1 SUN1 MOV10 LAMA3 CEMIP2 MTURN MLH3 MGAT3 ROGDI TRAF5 SMAD2 SLC22A23 VEGFC RIPPLY3 B3GALNT1 SMC1A GPRASP1 GCA ULK1 EBP PON2 URI1 PASK COL14A1 IRS4 NEURL1B FAM111A THBS1 CLDN1 PFDN6 MED12 FCGRT ADAMTS1 PHF3 RAB12 FAT4 ACAT2 ECHDC3 PAFAH1B3 VPS4B PIN4 PLBD1 MX1 SNAP29 PEG10 ZNF93 UBE2L6 GSDMD POLI SIRT7 COQ8B MSL1 NLRC5 USP5 NOTCH1 GXYLT1 ACOXL KRT17 PIEZO2 RPRM MYH14 SCIN P4HTM NENF SMARCC2 MAP3K3 CDC42BPG YES1 SNN MAP2K4 ZFAND5 TTYH3 ZNF880 TOP2A ZNF45 IQSEC1 CITED2 ERMP1 NUCB1 SHKBP1 PAPLN CDKN1A CTSV FUBP3 MAPK4 RFTN1 NF2 SLFN13 LRATD1 QPCT REV3L SLC2A3 KRT8 ZNF234 COL4A4 TBX18 STRA6 LAMP2 CAP2 SERPINB9 ATP8B1 PHLPP1 TMEM25 FGD4 CYBC1 NPDC1 HSPG2 NR4A2 TBKBP1 CDH7 ITGA3 DNER CST3 ELMO2 EPHA6 NYNRIN EFNB3 NREP GDF11 CMBL DROSHA ECHDC2 IGFN1 XYLT2 SPTB NARS1 TNFRSF11A LGALS3BP LSAMP TBCD SIRT2 EPG5 CUL9 AACS PDE8B CTDP1 LAMA2 NPTX2 KIF23 RGL2 CADM4 SCARA3 TMTC1 ATXN7L3 MEOX2 RINL FXYD5 C20orf96 ADAR GRIA3 GSN SLC22A17 SEMA4B TICRR SIM2 ENPP4 POU3F2 STXBP6 MBD1 PFN1 PROM1 ZNF135 RAB11FIP4 MT-CO1 GNPTAB LSR VSTM2B MED25 POLR2I ASAP2 AP2B1 KRT80 MYLIP FZD2 HIP1 MEST BRWD1 DZIP1 PPP2R2B CCBE1 RAB4B EZH1 MGAT4B SLC35D2 MAPK7 ZNF568 FGD6 PLEKHG6 LNX1 MARK4 RETREG3 SP110 EIF3K RBM24 PPP1R9B CHD3 LTBP1 CORO6 CYP4X1 CD2AP DDX42 UBE2QL1 INTS1 LAMA5 KRT18 IMPA2 CLU COL21A1 MAP1LC3A TENM3 NHSL3 CALCOCO1 RUNX2 MICA E2F7 CORO2B HIP1R PPP2R2C RAB40B ZP3 MICAL1 TDRP BCAM FREM2 PAXBP1 ARFGEF3 APOE SBF1 PTN NAPG CDCP1 TGIF1 ATP9B SFN CASP4 KCNH2 HERC5 KCTD17 CHD5 SLC6A6 ARMH4 MN1 RNF11 NEDD9 ROR2 PHF12 TP53I13 ANOS1 ESRP1 SNX22 MICB PCSK9 RCN2 B4GALT5 RHOD ITGA7 PLPP2 OSMR TIAM1 ARHGEF17 TMEM255A NFATC2 DEDD2 MYO6 KIF3B SBK1 PIGT NCBP3 CHODL USP14 ST8SIA2 TBCB TEAD3 ZNF512 ZNF404 GPI MYL12A TBC1D5 G6PC3 CNKSR2 STAT1 APOL2 CANT1 BTG2 CEP78 ERBB3 PARP12 CLPTM1 CAPNS1 OSR1 PTGER4 PPL SH3TC1 JADE2 CLTA MIEN1 AP1B1 TRAF4 GRAMD1A UNC119 PGR GRB7 TOX3 ZNF571 ZNF841 SCML1 CBX1 IFI27L2 CTSZ ABR ZNF236 SLCO3A1 PLD3 BASP1 SPAG5 TNFRSF10A PHKA2 TSPOAP1 TPPP ZNF567 PEPD NAB1 ACADVL TTC9 JAG1 KLHL4 SLC30A3 FIGNL1 WFDC2 ACTB MAN1A1 USP22 SIM1 ACSL3 GOLM1 KLF4 SEMA5A LAMC1 ESS2 ZNF354C RNFT2 CPVL TSPAN13 DNAJA1 ITPKC LGALS8 TCEAL3 STRIP2 LAMB3 RHOT1 NACAD NOG ITGB8 TOB1 PODXL CDK12 LRRC7 EPCAM NPC2 NRCAM SORL1 KDF1 SLC16A7 SLC25A29 ST14 HOXB7 H2AZ2 ADGRG6 ZNF578 NTS VLDLR NCKAP5L FAM111B CD109 KSR1 MARVELD3 LRFN1 STING1 DCHS1 GLDC ZNF222 MCOLN3 HOOK1 FXR2 DPYSL2 ASTN1 CGREF1 PLEKHG1 FAAP24 CRLF1 SYNE1 ANKIB1 YBX2 HAUS5 BCL2L11 TNRC18 CYB5R3 PROSER3 NR1H2 CAPN10 ZSCAN18 TMEM97 LRFN3 RNF122 DENND4C SPAG6 PAK4 MYO5A LTBP2 WDR7 ATP6AP2 ZNF419 COL5A1 ADAMTS5 SMCHD1 ZNF227 GPATCH1 TAP1 PSME1 TLN1 FASN OAS3 IGF2 TSPAN12 ADGRB1 OBSL1 DMAC2 SDF2 RFLNB GUCD1 HLA-E SPINT2 SEZ6L2 IGFBP7 CD9 SACK1G SH3GL2 POP4 DCHS2 GABRB3 JPH3 CYBRD1 PPIL2 SULT1A1 VPS13A EFR3B SMCR8 SHISAL1 PCYT2 MBTPS1 HEXIM1 MYO5C HAUS1 GUCY1A2 KIAA0753 CXCL16 HID1 IDH1 TBC1D17 RGS3 ARHGEF40 CSRP1 CDC50A GNAL H2AC11 SAMD9 FAM131B NUP210 ECEL1 ZNF600 FANCD2 NDEL1 ALDH1A3 SMAD4 ABHD2 THRA TUFT1 CNNM1 IFIH1 ACO2 RRM2 STAT3 CLDN7 NIPA1 LRRC45 HTRA1 MYCN ADGRG2 ZNF90 ADAMTS2 WNT9A PIMREG ZNF513 ACSS2 NTN1 PPP4R1 BICDL1 LAMB2 AP2A1 GPS1 SLC25A4 RGL3 FAM171B IRF7 AIF1L PLXNA3 TMEM200B PLA2G15 SP100 RAB27B AASS APP MEX3B RNMT WNT7B NRBP1 YPEL1 ARHGEF1 ATP13A2 LRP3 CLSTN3 LMNTD2 FAM20C PLEKHG2 FBN2 EDIL3 ERBB2 COCH RHPN2 CTIF TYMS ZNF219 SLC6A8 ITGA1 DCAF7 BMP3 BICD2 KLHL15 EGLN2 ZNF407 MYO10 ZNF667 ACOT7 FDXR IRF4 ZNF850 SOCS3 TSPYL2 EPHA7 PIK3C3 LBH LMAN1 PIM2 CEP89 ELAC2 PLEKHM1 MALT1 CYP1B1 MTCL1 IRF5 C1QL1 MANEA EPHB6 MYO18A TAOK1 KIAA1549L YBX3 DOP1B TLCD3A RAB3B PLEKHG4B FZD1 RARS2 ANXA1 MEX3C ZNF558 DAG1 TUBGCP6 CCNE1 HNMT TMEM200C SLC66A2 SORT1 FNBP1 HLA-A PIAS2 SLC48A1 TRIM58 PRSS3 RNF152 ITGB4 GAS7 IRS1 TXNL4A MATN2 MFGE8 PALM RESF1 CALM2 PEX6 GIT1 CCDC3 RELCH SPOPL IRF6 MPRIP CD164 RAB34 OS9 DPY19L3 MMP15 ZNF486 TMEM132E ECM1 ONECUT2 SDC1 TLX1 INPP5K PAF1 PRR36 DCAF12 LSS ITSN1 ANKRD6 RAI1 ZNF230 PSTPIP2 SOX3 ERICH5 FBXO17 RUNX3 SLFN12 PMP22 PTPRM GPC1 PMAIP1 RASSF7 TRIP12 SMAD7 GATM KCNK2 ARHGAP33 CPD FGF13 ANKFY1 MYH10 ZNF335 EMC10 OFD1 CTDNEP1 MAP2 TUBB6 TMEM170B LLGL2 PTGFRN BACE2 NALCN ACLY NSDHL SPINT1 SUZ12 TAFA5 CARD11 RABAC1 ZFP14 SCN1B TRAFD1 ANKLE2 PIGO TPR TRABD2A HDAC6 IL20RA CENPU MAP3K5 ZNF677 SLC12A7 SAT1 SCAMP2 RAB11A CXXC1 ADAMTS8 BOK SLFN11 GSAP HLA-F PPP1R14C ESYT1 ARHGEF5 SUPT5H ZNF793 SOCS6 SAMD5 IGSF3 ACTN4 MAN2A2 KDSR MEIS3 HSBP1L1 GMPR STARD4 SOX4 LLGL1 CNTN4 PLEK2 MAPK1 TNC MOB1A TMC4 ERAP2 PDZD4 WDR81 LONRF2 PRPF8 BLTP2 APOBEC3B ADAM23 SLC15A1 C19orf12 HS6ST1 MCTP2 FLOT2 FOSL2 APLP1 KIF1A EPHA10 CCDC69 TTC3 EGFL7 ITGAV SCRN2 COASY PXMP4 ABHD15 SGCE THOC1 LAMA4 GBGT1 FMR1 WLS SERINC2 LDLRAD4 ZNF43 ARK2N XRCC1 DST HDAC5 HES6 NTN4 DPY19L1 FLNA SYNM GPR137B MMP16 SIPA1L3 MIEF2 MYO1C TLE3 FN1 PCDHGC3 GNG11 MRS2 RTN4R DPP7 LASP1 MLF2 ERAL1 ZNF711 RALGDS AKAP10 INPP4B MEIOC PI4KA PPARD MBD2 RNF208 CAMK2B NEDD4L FANCI GPRC5A FBXO41 CXADR ARPC4 BRI3BP ZNF471 BECN1 FKBP11 FECH FLII ZCCHC12 TWSG1 NUMBL ELK3 SETX CXCR4 SETBP1 RBP7 SEMA3C SIX3 CDK16 TMEM147 USF2 RYR1 FRRS1L BTD KIAA0930 BAG6 PCDHAC2 COL12A1 COX6B1 ALPP SRC PSMD1 EFTUD2 CEP76 FKBP9 SELENOO MAP2K3 FADS2 SPIRE1 GPR37 LHFPL4 ITM2C ZNF576 MMP2 NSUN7 ZCCHC2 GARIN5A OLIG1 ZNF461 ZIK1 GAS2L1 CAV1 AGRN SAMD4B NLGN2 HAPLN3 EXOC7 ENO2 CDYL2 SYNE2 KIAA0319 MAN2B1 FOXA2 ZNF300 RASSF2 PDGFD IFT27 ZNF304 TRAM2
